Paper: PMC11145780
Source: Rummagene, which extracts columns of genes from supplementary tables. Genes are given as human symbols even where the study used another organism, and not in the table's order.

Column: 12964_2024_1687_MOESM1_ESM.xlsx-Sheet1-Unnamed_4
Genes (2054): AARS1, AATF, ABCD3, ABCE1, ABCF1, ABCF2, ABHD10, ABHD17B, ABLIM1, ABR, ABRACL, ACAA2, ACACA, ACAD9, ACADM, ACADVL, ACAP2, ACAT1, ACIN1, ACLY, ACO1, ACOT7, ACOT9, ACOX1, ACP1, ACSL3, ACSL4, ACSS2, ACTA1, ACTG1, ACTN1, ACTN4, ACTR1A, ACTR2, ACTR3, ACTR6, ACYP1, ADAR, ADH5, ADK, ADRM1, ADSL, ADSS1, AFF4, AFG2B, AFG3L2, AGFG1, AGFG2, AGL, AGO2, AGPS, AHCTF1, AHCY, AHCYL1, AHNAK, AHRR, AHSA1, AIMP1, AIMP2, AIP, AK1, AK2, AK3, AK4, AK6, AKAP8, AKR1A1, AKR1B1, AKR1B10, AKR1C1, AKR1C3, ALAD, ALCAM, ALDH16A1, ALDH18A1, ALDH1B1, ALDH2, ALDH3A1, ALDH7A1, ALDH9A1, ALDOA, ALG5, ALMS1, AMPD2, ANAPC10, ANAPC16, ANAPC7, ANK3, ANKFY1, ANKRD1, ANKRD26, ANKRD28, ANKRD54, ANKS1A, ANLN, ANP32A, ANP32B, ANP32E, ANPEP, ANXA1, ANXA11, ANXA2, ANXA3, ANXA4, ANXA5, ANXA6, ANXA8L1, AP1B1, AP1M2, AP2A1, AP2B1, AP2M1, AP3D1, AP3S1, APEX1, API5, APOL2, AQR, ARCN1, ARFIP2, ARHGAP1, ARHGAP35, ARHGDIA, ARHGEF1, ARHGEF7, ARID1A, ARID1B, ARID4A, ARIH1, ARL11, ARL6IP1, ARMC6, ARNT, ARPC1A, ARPC1B, ARPC2, ARPC3, ARPC4, ARPC5, ASCC3, ASNS, ASPH, ASPM, ASS1, ATAD3A, ATAD3B, ATAD5, ATAT1, ATE1, ATG3, ATIC, ATL3, ATN1, ATOX1, ATP1A1, ATP1B1, ATP1B3, ATP2A2, ATP2B1, ATP5F1A, ATP5F1B, ATP5F1C, ATP5F1E, ATP5IF1, ATP5MF, ATP5PB, ATP5PD, ATP5PF, ATP5PO, ATP6V0D1, ATP6V1A, ATP6V1B2, ATP6V1F, ATRX, ATXN10, ATXN2L, ATXN7L2, B4GALT1, BAG2, BAG5, BAIAP2, BAIAP2L1, BANF1, BASP1, BAZ1A, BAZ1B, BCAP31, BCKDHB, BCL7B, BCL9, BCL9L, BCLAF1, BCOR, BIRC6, BLM, BLMH, BMS1, BOLA2, BPHL, BPNT1, BPNT2, BRD1, BRD2, BRD3, BRD4, BRD8, BRIX1, BRPF1, BRPF3, BSG, BUB1B, BUB3, BZW1, BZW2, C10orf67, C12orf57, C15orf40, C19orf53, C1QBP, CAAP1, CAB39, CACYBP, CAD, CALD1, CALM3, CALR, CAMK2G, CAND1, CANX, CAP1, CAPG, CAPN1, CAPN2, CAPNS1, CAPRIN1, CAPZA1, CAPZA2, CAPZB, CARHSP1, CARM1, CARS1, CAST, CAT, CAV1, CAVIN1, CBFB, CBR1, CBX1, CBX3, CBX4, CBX5, CCAR1, CCDC167, CCDC25, CCDC6, CCDC69, CCDC71, CCNB1, CCT2, CCT3, CCT4, CCT5, CCT6A, CCT7, CCT8, CCZ1, CD151, CD2AP, CD44, CD55, CD59, CDA, CDC123, CDC16, CDC23, CDC26, CDC37, CDC42, CDC5L, CDC73, CDCA2, CDK1, CDK11B, CDK12, CDK4, CDK5, CDK5R2, CDK6, CDV3, CENPF, CENPV, CEP192, CEP350, CFL1, CFL2, CHAMP1, CHCHD10, CHCHD3, CHCHD4, CHMP1A, CHMP5, CHORDC1, CHRAC1, CHST9, CIAO1, CIAPIN1, CIB2, CIRBP, CISD1, CISD2, CIZ1, CKAP4, CKAP5, CKB, CLIC1, CLIC3, CLIC4, CLINT1, CLIP1, CLTA, CLTC, CLYBL, CMBL, CMC2, CMPK2, CMTR1, CNBP, CNN2, CNN3, CNP, CNPY2, COA6, COA7, COL11A1, COMMD3, COPA, COPB1, COPB2, COPG1, COPS2, COPS3, COPS5, COPS6, COPS7A, COPZ1, COQ8B, CORO1B, CORO1C, COTL1, COX17, COX4I1, COX5A, COX6B1, CPM, CPNE1, CPNE3, CPOX, CPS1, CPSF1, CPSF6, CPT1A, CPT2, CRABP2, CREBBP, CRIP1, CRIP2, CRK, CRKL, CRTC2, CRYZ, CS, CSDE1, CSE1L, CSNK1D, CSNK2A2, CSNK2A3, CSRP1, CSRP2, CSTF2, CTBP1, CTCF, CTNNA1, CTNNBL1, CTNND1, CTPS1, CTR9, CTSD, CTSZ, CTTN, CTTNBP2NL, CUL1, CUL3, CUL4B, CWC15, CXCL8, CXorf65, CYB5B, CYB5R3, CYC1, CYCS, CYFIP1, CYRIB, DAP, DAP3, DARS1, DARS2, DAZAP1, DBI, DBN1, DBNL, DCAF13, DCPH1, DCPS, DCTD, DCTN1, DCTN2, DCTN5, DDB1, DDI1, DDT, DDX1, DDX17, DDX19A, DDX21, DDX23, DDX24, DDX31, DDX39A, DDX39B, DDX3X, DDX42, DDX46, DDX5, DDX6, DDX60, DEK, DFFA, DHCR24, DHCR7, DHTKD1, DHX15, DHX29, DHX36, DHX38, DHX9, DIAPH1, DIMT1, DIS3, DKC1, DLAT, DLD, DLST, DMD, DNAAF5, DNAJA1, DNAJA2, DNAJB1, DNAJB11, DNAJB12, DNAJB4, DNAJC10, DNAJC11, DNAJC12, DNAJC13, DNAJC3, DNAJC7, DNAJC8, DNM1L, DNM2, DNMT1, DNTTIP2, DOCK5, DOCK6, DOCK7, DPF2, DPY30, DPYD, DPYSL2, DPYSL3, DRG1, DSP, DSTN, DTYMK, DUT, DYNC1H1, DYNLL1, DYRK1B, EAF1, EBNA1BP2, ECE1, ECHS1, ECI2, ECPAS, EDC3, EDF1, EEA1, EEF1A2, EEF1B2, EEF1D, EEF1G, EEF2, EFTUD2, EGFR, EHD4, EHHADH, EIF1, EIF1AX, EIF2A, EIF2B1, EIF2B3, EIF2B4, EIF2S1, EIF2S2, EIF2S3, EIF3A, EIF3B, EIF3C, EIF3D, EIF3E, EIF3G, EIF3H, EIF3I, EIF3J, EIF3K, EIF3L, EIF3M, EIF4A1, EIF4A3, EIF4B, EIF4E, EIF4G1, EIF4G2, EIF4H, EIF5, EIF5A, EIF5B, ELAC2, ELAVL1, ELL, ELMO2, ELOB, ELOC, ELP1, EMC8, EMG1, ENAH, ENO1, ENO3, ENSA, EP300, EP400, EPB41, EPB41L2, EPHA2, EPHX1, EPPK1, EPRS1, ERCC6, ERGIC1, ERH, ERI1, ERLIN1, ERP44, ESD, ESYT1, ETF1, ETFA, ETFB, ETFDH, ETHE1, ETS1, EXOC4, EXOSC1, EXOSC3, EXOSC5, EXOSC7, EZR, FABP5, FADD, FAF2, FAHD1, FAHD2A, FAM107B, FAM120A, FAM151A, FAM161A, FAM194C, FAM3C, FAM86B1, FANCI, FARSB, FASN, FAU, FBL, FBXO11, FBXO22, FBXO5, FDPS, FECH, FEN1, FER, FERMT2, FGD6, FGF2, FGF8, FH, FHL1, FHL2, FHL3, FIP1L1, FIS1, FKBP15, FKBP2, FKBP3, FKBP4, FKBP9, FLNA, FLNB, FLNC, FMC1, FNDC3A, FNDC3B, FNTB, FOLR1, FRG1, FSCN1, FTO, FTSJ3, FUBP1, FUBP3, FUS, FXR1, FXR2, FYB2, G3BP1, G6PD, GABPB1, GALNT1, GALNT2, GALNT3, GALNT8, GANAB, GAPDH, GART, GATD3, GBE1, GBF1, GBP1, GCAT, GCC2, GCN1, GDI1, GDI2, GEMIN4, GEMIN5, GET3, GFM1, GFM2, GFPT1, GGH, GHITM, GLG1, GLO1, GLRX3, GLS, GLUD1, GMPPB, GMPS, GNAI1, GNAS, GNL3, GNPAT, GNPNAT1, GON4L, GOT2, GPATCH4, GPHN, GPI, GPRC5A, GPS1, GPX4, GPX8, GRB2, GRHPR, GRPEL1, GSPT1, GSR, GSS, GSTM3, GSTM4, GSTO1, GSTP1, GTF2F2, GTF2H1, GTF2I, GTF3C4, GTPBP4, H1-2, H1-4, H1-5, H2AC21, H2AC6, H2AJ, H2AX, H2AZ1, H2AZ2, H2BC1, H2BC12, H2BC13, H2BC14, H2BC15, H2BC18, H2BC26, H2BC3, H2BC5, H2BC9, H3-3A, H3C15, H4C1, H4C7, HACL1, HACL2, HADH, HADHA, HADHB, HAGH, HARS1, HARS2, HBS1L, HCCS, HDAC1, HDAC2, HDAC6, HDC, HDGF, HDGFL2, HDLBP, HEBP1, HECTD1, HERC1, HERC4, HINT1, HINT3, HK1, HLA-A, HLTF, HM13, HMBS, HMGA1, HMGB1, HMGB2, HMGB3, HMGCL, HMGCS1, HMGN1, HMGN2, HMGN4, HMGN5, HMOX2, HNRNPA0, HNRNPA1, HNRNPA2B1, HNRNPA3, HNRNPAB, HNRNPC, HNRNPD, HNRNPDL, HNRNPF, HNRNPH1, HNRNPH3, HNRNPK, HNRNPL, HNRNPM, HNRNPR, HNRNPU, HNRNPUL1, HP1BP3, HPCAL1, HPF1, HPRT1, HSD17B4, HSP90AA1, HSP90AB1, HSP90B1, HSPA1B, HSPA4, HSPA4L, HSPA5, HSPA8, HSPA9, HSPB1, HSPB8, HSPBP1, HSPD1, HSPE1, HSPH1, HTATIP2, HTATSF1, HUWE1, HYOU1, HYPK, IARS1, IARS2, ICE1, IDH1, IDH3A, IDH3B, IER5, IFIT2, IFIT3, IFRD1, IGF2BP1, IGF2R, IK, IL18, ILF2, ILF3, ILK, ILKAP, IMMT, IMPDH2, INCENP, ING4, ING5, INTS13, INTS4, IPO5, IPO7, IQGAP1, IQGAP2, IQGAP3, IRF2BP1, ISY1, ITGA2B, ITGA3, ITGA5, ITGA6, ITGAV, ITGB1, ITGB4, ITIH4, ITPA, ITPR2, ITPR3, ITPRID2, JADE1, JADE2, JADE3, JPT1, JPT2, JUNB, KALRN, KARS1, KAT6A, KAT6B, KAT7, KATNB1, KCTD12, KDM3A, KDM6A, KEAP1, KHDRBS1, KHSRP, KIAA0586, KIAA1217, KIAA1671, KIF15, KIF23, KIF2A, KIF5B, KIN, KLC1, KLF6, KMT2A, KMT2B, KMT2C, KMT2D, KNSTRN, KNTC1, KPNA4, KPNA6, KPNB1, KRT18, KTN1, KYNU, LACTB2, LANCL1, LAP3, LAPTM4A, LARP1, LARP4, LARP4B, LARP7, LARS1, LAS1L, LASP1, LDHA, LDHB, LGALS1, LGALS3, LIF, LIG1, LIG3, LIMCH1, LIMS1, LLPH, LMAN1, LMNA, LMNB1, LMNB2, LMO7, LOC102724594, LONP1, LPP, LRPAP1, LRPPRC, LRRC40, LRRC47, LRRC57, LRRC59, LRRC8A, LRRC8D, LSM2, LSM5, LSS, LTA4H, LTN1, LUC7L2, LUC7L3, LYAR, LYPLA2, LYSMD2, LZIC, MACF1, MACROD1, MACROH2A1, MACROH2A2, MAD1L1, MAGOH, MAML1, MANF, MAP1B, MAP2K1, MAP4, MAPRE1, MAT2A, MAT2B, MATR3, MBNL1, MBNL2, MCCC1, MCCC2, MCM2, MCM3, MCM4, MCM5, MCM6, MCM7, MCMBP, MCTS1, MDH1, MDH2, MDN1, ME2, MEAF6, MECP2, MECR, MED1, MED12, MED15, MED17, MED20, MED29, MED6, MEF2D, MEPCE, METAP1, METTL15, MGME1, MGST3, MICU1, MIF, MIPEP, MIS12, MISP, MITF, MIX23, MKI67, MLLT1, MLLT3, MLST8, MMAB, MMADHC, MOB4, MPHOSPH10, MPRIP, MRPL1, MRPL12, MRPL20, MRPL3, MRPL35, MRPL38, MRPL39, MRPL44, MRPL46, MRPL47, MRPL53, MRPL58, MRPS12, MRPS18B, MRPS22, MRPS23, MRPS27, MRPS28, MRPS6, MRPS7, MRPS9, MRTFB, MRTO4, MSH2, MSH6, MSN, MSTO1, MT1X, MTA2, MTAP, MTCH2, MTDH, MTHFD1, MTHFD1L, MTHFD2, MTOR, MTPAP, MTPN, MTR, MTREX, MTX1, MYBBP1A, MYDGF, MYH7, MYH9, MYL12A, MYL6, MYO1B, MYO1C, MYOF, NAA15, NAA25, NAA30, NAA50, NAB2, NACA, NAE1, NAMPT, NANS, NAP1L1, NAP1L4, NAPG, NARS1, NASP, NCAPH, NCBP1, NCK1, NCOA2, NCOA3, NCOR1, NCOR2, NDRG1, NDUFA2, NDUFA5, NDUFA9, NDUFAB1, NDUFAF4, NDUFC2, NDUFV2, NEDD8, NEK7, NELFB, NELFCD, NELFE, NES, NFAT5, NFIB, NFKB2, NFS1, NFXL1, NFYC, NHERF1, NHP2, NIBAN2, NIFK, NIPBL, NIPSNAP2, NIT1, NIT2, NLN, NMD3, NME1, NME2, NNMT, NNT, NOL4, NOL9, NOLC1, NOMO1, NONO, NOP10, NOP2, NOP58, NOSIP, NPAT, NPC1, NPLOC4, NPM1, NQO1, NRAS, NSD3, NSDHL, NSF, NSMCE1, NSUN2, NT5C, NT5C3A, NTPCR, NUCB1, NUCKS1, NUCLEOLIN, NUDC, NUDCD3, NUDT21, NUDT4B, NUFIP2, NUMA1, NUMB, NUP133, NUP155, NUP188, NUP205, NUP37, NUP50, NUP58, NUP88, NUP93, NUP98, NUSAP1, NXF1, OARD1, OAS2, OAT, OCIAD1, OCIAD2, OGA, OGDH, OGT, OLA1, OPA1, ORC3, ORC5, OSGEPL1, OTUB1, OTUD4, OTULIN, OXCT1, OXR1, OXSM, OXSR1, P3H1, P4HA1, P4HA2, P4HB, PA2G4, PABPC1, PABPC4, PABPN1L, PACS1, PACSIN2, PACSIN3, PAFAH1B1, PAICS, PAIP1, PAIP2, PALLD, PANX2, PAPSS2, PARK7, PARP1, PARP12, PAXBP1, PBK, PC, PCBP1, PCID2, PCK1, PCM1, PCNA, PCNP, PDAP1, PDCD11, PDCD5, PDCD6, PDCD6IP, PDE3A, PDE4D, PDHA1, PDHB, PDHX, PDIA3, PDIA4, PDIA5, PDLIM1, PDLIM2, PDLIM5, PDLIM7, PDPK1, PDS5A, PDXDC1, PEBP1, PES1, PEX2, PEX5, PFDN1, PFDN5, PFKM, PFKP, PFN1, PFN2, PGAM1, PGD, PGK1, PGM1, PGM2, PGM3, PGP, PGPEP1, PGRMC1, PGRMC2, PHB2, PHF3, PHF5A, PHF6, PHGDH, PHIP, PHLDA2, PHPT1, PICALM, PIK3R2, PIK3R4, PIN1, PIN4, PIP4K2C, PITRM1, PKM, PKN2, PLA2G4A, PLAA, PLCB3, PLEC, PLEKHA2, PLEKHH2, PLGRKT, PLOD1, PLOD2, PLS3, PMFBP1, PML, PMM2, PMPCA, PMPCB, PMS2, PNO1, PNPT1, POC5, POLD2, POLD3, POLE4, POLQ, POLR1A, POLR1C, POLR2E, POLR2J, PON2, PPA1, PPA2, PPAN, PPAT, PPCS, PPHLN1, PPIA, PPIB, PPID, PPIF, PPIG, PPIH, PPIL1, PPIL2, PPIL3, PPIP5K2, PPM1A, PPM1B, PPM1G, PPME1, PPP1CA, PPP1CB, PPP1R9A, PPP2CA, PPP2R1A, PPP2R2C, PPP2R2D, PPP2R3C, PPP2R5E, PPP6C, PPP6R3, PPT1, PPWD1, PQBP1, PRCC, PRDM2, PRDX1, PRDX2, PRDX3, PRDX4, PRDX5, PRDX6, PREPL, PRKACA, PRKAR1A, PRKAR2A, PRKCA, PRKCSH, PRKCZ, PRKDC, PRKRA, PRMT1, PRMT3, PRMT5, PRPF19, PRPF4, PRPF40A, PRPF6, PRPF8, PRPS1, PRPSAP1, PRR12, PRRC2C, PSAT1, PSEN1, PSIP1, PSMA1, PSMA2, PSMA3, PSMA4, PSMA5, PSMA6, PSMB1, PSMB3, PSMB5, PSMC1, PSMC2, PSMC3, PSMC4, PSMC5, PSMC6, PSMD1, PSMD10, PSMD11, PSMD12, PSMD13, PSMD14, PSMD2, PSMD3, PSMD4, PSMD5, PSMD6, PSMD7, PSMD9, PSME1, PSME2, PSME3, PSME3IP1, PTBP1, PTCD2, PTGES3, PTGR1, PTGS2, PTMA, PTMS, PTPA, PTPN1, PTPN11, PTRHD1, PUF60, PUM3, PWP2, PXN, PYGB, PYGL, QSER1, QTRT1, QTRT2, RAB10, RAB11A, RAB13, RAB14, RAB1B, RAB20, RAB21, RAB23, RAB31, RAB3GAP2, RAB5A, RAB5C, RAB6B, RAB7A, RAC1, RACK1, RAD21, RAD23A, RAD50, RAE1, RAI1, RAI14, RALB, RALGAPA2, RALY, RAN, RANBP1, RANBP2, RANBP9, RAP1B, RARS1, RAVER1, RBBP6, RBBP7, RBM12, RBM14, RBM17, RBM19, RBM22, RBM25, RBM33, RBM4B, RBMS1, RBMX, RBX1, RCC2, RDH11, RDX, RECQL, REEP5, RELA, REXO2, RFC3, RFC4, RFC5, RFX1, RHEB, RHOA, RHOC, RHOT2, RIGI, RIOX2, RNF114, RNF14, RNF20, RNF213, RNF25, RNF40, RNH1, RNPEP, RO60, ROCK2, RPA1, RPA2, RPE, RPF2, RPIA, RPL10, RPL10A, RPL11, RPL12, RPL13, RPL13A, RPL14, RPL15, RPL17, RPL18, RPL18A, RPL19, RPL21, RPL22, RPL23, RPL23A, RPL24, RPL26L1, RPL27, RPL27A, RPL28, RPL29, RPL3, RPL30, RPL32, RPL34, RPL35, RPL35A, RPL36AL, RPL37, RPL37A, RPL38, RPL4, RPL5, RPL6, RPL7, RPL7A, RPL8, RPL9, RPLP0, RPLP2, RPN1, RPN2, RPS10, RPS11, RPS12, RPS13, RPS14, RPS15, RPS15A, RPS16, RPS17, RPS18, RPS19, RPS2, RPS20, RPS21, RPS23, RPS24, RPS25, RPS27, RPS27A, RPS28, RPS3, RPS3A, RPS4X, RPS5, RPS6, RPS7, RPS8, RPS9, RPSA, RRBP1, RRM1, RRP12, RRP15, RRP1B, RRP8, RRP9, RRS1, RSF1, RSL1D1, RTCB, RTF2, RTN3, RTN4, RTRAF, RUNX1, RUVBL1, RUVBL2, S100A10, S100A11, S100A16, S100A2, S100A4, S100A6, SAAL1, SACM1L, SAE1, SAFB, SAMD9, SAMHD1, SARNP, SARS2, SART3, SBDS, SCAF11, SCML4, SCP2, SCRIB, SCRN1, SDCBP, SDF2, SDHA, SDR42E2, SEC13, SEC16A, SEC22B, SEC23A, SEC23B, SEC23IP, SEC24B, SEC24C, SEC31A, SEC61B, SEH1L, SEL1L2, SELENBP1, SELENOF, SELENOH, SEM1, SENP3, SEPHS1, SEPTIN10, SEPTIN11, SEPTIN7, SEPTIN8, SEPTIN9, SERBP1, SERF2, SERPINB1, SERPINB5, SERPINB6, SERPINB9, SERPINH1, SET, SETD2, SF1, SF3A1, SF3A2, SF3A3, SF3B1, SF3B2, SF3B3, SFN, SFPQ, SFXN4, SGTA, SH3BGRL3, SH3GL1, SH3GLB1, SHMT1, SHMT2, SKIC2, SKIC8, SKP1, SLC1A5, SLC25A1, SLC25A13, SLC25A24, SLC25A3, SLC25A4, SLC25A5, SLC25A6, SLC35E1, SLC38A1, SLC3A2, SLC43A3, SLC4A1AP, SLC6A6, SLFN5, SLTM, SLU7, SMAD3, SMAD4, SMARCA2, SMARCB1, SMARCC1, SMARCC2, SMARCD3, SMARCE1, SMC1B, SMC2, SMC3, SMC4, SMCHD1, SMN1, SMNDC1, SMS, SMU1, SND1, SNRNP200, SNRNP35, SNRNP40, SNRNP70, SNRPA, SNRPC, SNRPD2, SNRPG, SNRPN, SNU13, SNW1, SNX1, SNX3, SNX6, SOD1, SOD2, SON, SORCS1, SORD, SP100, SPAAR, SPATA18, SPATA31E1, SPC25, SPCS2, SPCS3, SPINK6, SPOUT1, SPSB1, SPTAN1, SPTBN1, SPTLC1, SQOR, SQSTM1, SRGAP1, SRGAP2, SRP14, SRP54, SRP68, SRP72, SRP9, SRPK3, SRRM1, SRRM2, SRRT, SRSF1, SRSF3, SRSF4, SRSF6, SRSF7, SRSF9, SS18, SSB, SSBP2, SSRP1, STAG2, STAT3, STAT5B, STAT6, STAU1, STEEP1, STIP1, STK10, STK26, STMN1, STOM, STRAP, STUB1, STX16, STXBP3, STXBP5, SUB1, SUCLG1, SUCLG2, SUGP2, SUGT1, SUMO1, SUMO2, SUMO3, SUN1, SUPT16H, SUPT4H1, SUPT5H, SUPT6H, SURF1, SURF2, SYMPK, SYNCRIP, SYNE1, SYNE2, SYNRG, TACC1, TACO1, TADA3, TAF15, TAGLN, TAGLN2, TALDO1, TAP1, TARS1, TASOR, TATDN1, TBC1D2, TBC1D4, TBCA, TBCB, TBCC, TBK1, TBL1X, TBL1XR1, TBL3, TBP, TCEA1, TCERG1, TCOF1, TCP1, TCP11L1, TEAD1, TECR, TES, TFAP2C, TFB2M, TFG, TFRC, TGFBI, TGM2, THG1L, THNSL1, THOC2, THOC3, THOC5, THOC6, THOP1, THRAP3, THUMPD1, THUMPD3, THYN1, TIMM10, TIMM9, TIMP2, TIPRL, TJP1, TK1, TKT, TLE3, TLK1, TLN1, TLN2, TLR6, TM9SF2, TMA7, TMED10, TMED2, TMED4, TMED7, TMEM120A, TMEM256, TMEM43, TMEM65, TMOD3, TMPO, TMSB10, TMSB4X, TMX1, TNFAIP3, TNPO1, TNRC6B, TOE1, TOMM70, TONSL, TOP1, TOP2A, TOR1AIP1, TOR1B, TOX4, TP53BP1, TPD52, TPD52L2, TPI1, TPM1, TPM3, TPM4, TPP2, TPR, TPT1, TPX2, TRA2B, TRAF2, TRAFD1, TRAP1, TRIM22, TRIM25, TRIM28, TRIM29, TRIM32, TRIM33, TRIM65, TRIO, TRIP10, TRIP12, TRIP13, TRIR, TRMT1, TRMT10C, TRMT5, TRMU, TRNT1, TRRAP, TSFM, TSLIG3A, TSN, TSNAX, TSPAN6, TSPYL1, TSR1, TSTD1, TTC1, TTC4, TTF1, TTF2, TTK, TTLL12, TUBA1A, TUBA1C, TUBA4A, TUBB, TUBB4B, TUBB6, TUFM, TWF1, TWF2, TXLNA, TXN, TXNDC17, TXNDC5, TXNL1, TXNRD1, U2AF2, UAP1, UBA1, UBA2, UBA52, UBA6, UBAP2L, UBE2C, UBE2D3, UBE2G1, UBE2H, UBE2I, UBE2K, UBE2L3, UBE2M, UBE2N, UBE2R2, UBE2T, UBE2V1, UBE2V2, UBE2Z, UBE4B, UBN1, UBR4, UBTF, UBXN6, UCHL5, UCK2, UFC1, UGDH, UGGT1, UGGT2, UGP2, UHRF2, UNC13C, UNC45A, UNK, UPF1, UPF3B, UQCRB, UQCRC1, UQCRHL, URB1, USP14, USP15, USP22, USP39, USP47, USP5, USP7, UTP15, UTP18, UTP4, VAPA, VAPB, VARS1, VAX2, VBP1, VCL, VCP, VDAC1, VDAC2, VDAC3, VIM, VPS26A, VPS28, VPS29, VPS35, VPS4A, VPS4B, VPS72, WAC, WARS1, WARS2, WASHC5, WBP11, WDHD1, WDR1, WDR12, WDR3, WDR33, WDR43, WDR5, WDR74, WDR75, WDR91, WFS1, WIZ, WNT9A, XPNPEP1, XPO1, XPO5, XPO7, XRCC5, XRCC6, XRN2, YAP1, YARS1, YARS2, YBX1, YEATS4, YLPM1, YTHDC1, YTHDF2, YWHAB, YWHAE, YWHAG, YWHAH, YWHAQ, YWHAZ, YY2, ZBTB17, ZBTB4, ZC3H11A, ZC3H13, ZC3H14, ZC3H15, ZC3H18, ZC3HAV1, ZC3HAV1L, ZFPL1, ZFYVE16, ZMIZ2, ZMPSTE24, ZMYM3, ZNF185, ZNF207, ZNF292, ZNF319, ZNF384, ZNF541, ZNF598, ZNF622, ZNF629, ZNF638, ZNF740, ZNF746, ZNF770, ZNHIT1, ZYX

Column: 12964_2024_1687_MOESM2_ESM.xlsx-up_MET_vs_Control-Unnamed_1
Genes (297): ACBD4, ADD3, ADGRG5, AIFM1, AKAP5, ALDH4A1, ALG13, ALG2, AMDHD2, ANKLE1, ANKS3, ANP32E, AP1M2, APOO, ARL13B, ARL15, ARL17B, ARLN, ARMCX1, ASPSCR1, ASRGL1, ATP6V1E2, ATXN1L, B4GALT1, BCAS3, BEX3, BOLA1, BRF1, BZW1, C18orf32, C1RL, C5orf24, C9, CABLES1, CACNA1I, CCT4, CD300H, CDC25B, CDH13, CDK17, CDKN2AIP, CELF5, CENPL, CHMP7, CHRND, CIB2, CIMAP1D, CLDN6, CNTN3, COMMD1, CSNK1D, CTRC, CTSO, CUL7, CXorf58, CYP1B1, CYP3A7, CYP3A7-CYP3A51P, DARS2, DDI2, DDIT4, DICER1, DLGAP4, DNAAF8, DNAJC15, DOK1, DRG2, DUS3L, DUSP2, DUSP8, EDEM1, EDRF1, EFEMP2, EGR1, EIF1, EIF2AK3, EIF2AK4, ENTPD2, EP400, EPB41, EPM2AIP1, ERAL1, ESYT1, ETS2, EYA1, FAF1, FAF2, FAM178B, FBXW9, FGD3, FGF22, FGGY, FHIP2B, FLACC1, FMR1NB, FOXP1, FSD1L, GALNT6, GARIN5B, GCSH, GGTA1, GMNC, GNAL, GOLGA8F, GOLGA8G, GPC4, GPR37, GSTM2, GTF2F2, GTF3C2, H1-4, H2AC14, H2AC20, H2AC21, H2AC8, H2BC14, H2BC21, H2BC5, H2BC8, H3-3B, HAUS5, HBA1, HDGFL2, HK1, HPSE, HSH2D, HSPA8, HTR3D, ID1, ID3, IDI1, IGSF10, IL17RD, IL34, INPP4A, INTS4, IRAK1BP1, ITGA10, ITGA11, ITGA5, JUNB, KATNBL1, KBTBD6, KCNAB1, KCNK6, KIF1B, KIF2C, KISS1, KLC3, KLF6, KLHL9, KLK5, KRT78, KSR1, LEUTX, LHPP, LIMA1, LIPA, LOC400499, LOXL3, LRIG2, LRRC27, LRRK1, LSM8, LTA4H, MAD1L1, MAT2A, MDC1, MED12, MFF, MGMT, MIA, MICALL1, MLEC, MLH1, MN1, MOV10L1, MRPL14, MS4A3, MTERF3, MYSM1, NAT10, NME5, NOS1, NR4A1, NSG2, ORAI2, PACS2, PATZ1, PAXBP1, PCBP3, PCGF3, PDCL3, PDE11A, PEX5, PFKFB4, PHKA1, PHLDB1, PIK3CB, PIM2, PKD1L2, PKLR, PLAAT1, PLCB4, PLPP2, POLM, PPARA, PPIA, PRDX3, PRELID2, PRIM1, PSMA7, PTDSS1, QPRT, R3HDM1, RAB4B, RAB8A, RALGDS, RBMX, RCAN1, RFX2, RFX8, RHOQ, RIOX2, RIPPLY3, RMC1, RNF19A, RNF222, RNF227, RNF26, RNF39, RPL13A, RPL17, RPS7, RRAS, RTBDN, SCAF1, SEC24A, SEC24B, SEC61B, SEMA3B, SERTM2, SF3B1, SFTPD, SGK1, SH2D2A, SH3YL1, SLC15A4, SLC16A1, SLC16A2, SLC25A12, SLC39A10, SLC4A8, SNAPC4, SP110, SPAG16, SPTLC2, SRI, SS18L1, SSH1, SYT17, TADA1, TBC1D4, TBPL2, TCF3, TDRD12, TIGAR, TMEM63B, TMEM82, TNS4, TRIM47, TRMT2B, TRMT61B, TSLIG3A, TSLP, TUBGCP2, UBB, UNC119, UPF1, UQCC6, USP45, USP53, UTP25, VEGFA, VGLL4, YJU2, ZC3H14, ZG16, ZKSCAN5, ZNF26, ZNF510, ZNF511, ZNF556, ZNF587, ZNF589, ZNF718, ZNF880

Column: 12964_2024_1687_MOESM3_ESM.xlsx-down_MET_vs_Control-Unnamed_1
Genes (799): AAK1, ABCD4, ABCF2, ABHD17B, ABHD18, ABL2, ABLIM1, ACAD9, ACAP1, ACAP2, ACBD7, ACOT2, ACOT6, ACP1, ACTR1A, ACVR2A, ADAM15, ADCK1, ADRB2, ADRB3, AFG1L, AGA, AGPAT1, AGPAT3, AHI1, AKT1S1, ALDH1A2, ALDH3A2, ALDOA, ALDOB, ALG3, ALKBH6, ALS2, ALYREF, AMOTL2, ANAPC11, ANAPC13, ANGPTL4, ANKMY2, ANKRD18A, ANKRD28, ANKRD7, ANKS1A, ANP32E, ANXA4, ANXA5, AP2B1, AP4S1, AP5S1, APLNR, APOBEC3C, APOM, ARHGAP35, ARID1A, ARID1B, ARID4B, ARL8A, ARMCX5, ARMCX5-GPRASP2, ARMH1, ARRB1, ARRDC4, ARSD, ASB13, ATL1, ATOSA, ATP1B3, ATP5IF1, ATP5MF, ATP5MF-PTCD1, ATP5PD, ATR, AVEN, B4GALNT2, B9D1, BAG6, BCAR3, BDP1, BET1, BET1L, BFAR, BMP1, BMP2K, BOLA1, BOP1, BPIFA1, BRI3, BTBD10, BUD31, C10orf143, C11orf68, C12orf43, C14orf132, C16orf96, C18orf21, C2orf15, C2orf68, C4BPA, C5, C9orf85, CA6, CALCOCO2, CALM2, CARD8, CASK, CASP8, CASZ1, CATSPERG, CBFB, CBX5, CCDC120, CCDC122, CCDC125, CCDC150, CCDC152, CCDC61, CCDC66, CD276, CD300LD, CD37, CDC42BPA, CDCA2, CDH24, CDHR5, CDK9, CDR2L, CECR2, CEP290, CEP63, CERK, CHAC2, CHDH, CHKB, CHST3, CIAO2A, CLIC1, CLIC4, CLN6, CNIH3, CNOT6, CNOT8, CNOT9, CNTRL, COL6A1, COX11, CPAP, CPEB1, CROT, CSNK2A2IP, CSRNP2, CSTF3, CTIF, CTU1, CUL1, CUL5, CYB5R5, CYBC1, CYP2F1, DALRD3, DCAF16, DCAF5, DDX31, DEAF1, DEFB119, DEPDC4, DFFA, DGKH, DGUOK, DHTKD1, DIDO1, DLL4, DLX2, DMKN, DNAH10, DNAJC10, DNAJC3, DNMBP, DOCK1, DPM3, DR1, DRAP1, DTNB, DUSP21, DUSP26, DUT, DVL1, DYNC2I1, E4F1, EBI3, EBPL, ECRG4, EEF1G, EEIG1, EFHB, EHD1, EHD4, EID2, EIF2AK1, EIF2B5, EIF3B, EIF3C, EIF3CL, EIF4E2, EIF4G1, ELOVL1, ENGASE, ENOPH1, ENPP6, EPS8, EPS8L2, ERICH4, ERVK3-1, ESRP1, EXOSC2, FAM111A, FAM163A, FAM169A, FAR1, FBXL19, FBXL6, FBXO25, FBXO36, FBXO46, FBXO7, FCHO2, FCMR, FER, FGF10, FKBP5, FMN1, FNBP1L, FNDC5, FNDC7, FOXH1, FOXK1, FOXL2, FOXL2NB, FRS3, FXR2, FZD2, G6PC1, GABRA4, GABRR1, GALK2, GART, GAS7, GATA1, GATM, GBA1, GDE1, GGA3, GGPS1, GGTA1, GJB3, GLDC, GLI3, GLRX3, GLYR1, GMNN, GNAI3, GNAO1, GNB5, GNG12, GNLY, GOLM2, GPBP1, GPIHBP1, GRHPR, GRIPAP1, GTF2H2, GTF2H4, GTF2H5, GTF3C4, H2AC17, H2AP, H2BC17, H3-4, H3C10, H3C12, HAS3, HDDC3, HEBP1, HEPN1, HERC2, HES7, HFE, HHEX, HIPK2, HIPK3, HLA-DQA2, HMGXB3, HNRNPA1, HNRNPD, HNRNPDL, HNRNPM, HSF1, HUWE1, HYCC2, IDI1, IER5, IFI27L2, IL16, IL17RB, IL34, IL7R, IMP3, ING1, INKA1, INTS2, IQCK, IRF2, ITGB5, ITPR2, JDP2, JTB, KANSL2, KATNAL2, KBTBD4, KCNA1, KCNA2, KCNG1, KCTD10, KCTD11, KCTD2, KCTD21, KCTD3, KCTD4, KCTD9, KDELR2, KDM4B, KIAA0513, KIAA1143, KIAA1958, KIF11, KIF15, KIF18B, KIF23, KIR2DS4, KLF5, KLHL21, KPNA4, KPNB1, LACC1, LAMTOR2, LAMTOR4, LARP6, LENG1, LGALS8, LIMS1, LMNA, LPGAT1, LRPAP1, LRRC40, LRRC49, LRRIQ4, LRTM2, LSM4, LTBP4, LTN1, LYPD5, LYST, MACROH2A1, MAFG, MALSU1, MAP4K4, MAP4K5, MAPK14, MAPK1IP1L, MARVELD2, MCCC2, MCM10, MCMBP, MDFIC, MDFIC2, MDK, MED26, MEMO1, METTL1, METTL22, MFSD8, MGAT2, MGST3, MICA, MIEF1, MINK1, MKLN1, MLF1, MMGT1, MMP14, MMS19, MON1B, MOSPD3, MPHOSPH9, MPPE1, MRC2, MRGPRX2, MRPL12, MRPL24, MRPL32, MRPL34, MRPL37, MRPL4, MRPL47, MRPL50, MRPS12, MRPS14, MRPS18B, MRPS7, MS4A7, MSL1, MSRA, MSS51, MTCH1, MTF2, MTFR2, MTHFD2, MTRFR, MYL12A, MYT1L, NAAA, NAB2, NACA, NANOS1, NAT9, NCAPG, NCBP1, NCKIPSD, NCLN, NCOA1, NCOA7, NDUFA8, NDUFAF3, NDUFB3, NDUFB5, NDUFS3, NDUFV2, NEK7, NENF, NFIA, NFKBIA, NFKBIB, NFKBIZ, NFU1, NGLY1, NIM1K, NIPBL, NIPSNAP3A, NLRP5, NOVA1, NPM1, NPR1, NPW, NR1I3, NR6A1, NRL, NSUN5, NT5C, NT5DC4, NTAN1, NUDT13, NUDT17, NUDT8, NUP88, NUP93, NVL, NXN, OAS1, ODC1, OLFM1, OR2Y1, OR4D9, OR51A2, OR6N1, ORMDL2, OSBPL1A, OSBPL8, OTUD7B, PA2G4, PANX1, PAPOLA, PAQR4, PATL1, PAX2, PAXBP1, PBX1, PCK2, PDAP1, PDE4DIP, PDF, PDGFD, PDIA3, PDIA4, PDSS1, PEA15, PELI1, PEX11B, PGC, PGPEP1, PGRMC1, PHACTR4, PHKA2, PHYHIP, PIAS2, PIEZO1, PIF1, PIK3R1, PITHD1, PKD2, PLAGL1, PLEKHH3, PLVAP, PMM2, PNMA1, POGLUT3, POLR1G, POM121C, PPP1R13L, PPP1R14B, PPP2R2A, PPP2R5A, PPP2R5E, PPP3CB, PPP6R2, PPWD1, PRICKLE4, PRKAR1A, PRKAR2B, PRKCZ, PROM2, PRPS2, PRR16, PRR20G, PRR5L, PRR7, PRSS1, PRSS27, PSIP1, PSMA2, PSMA5, PSMC3, PSMC4, PTP4A2, PTPN2, PTPRU, PUM2, PYGB, RAB10, RAB1A, RAB35, RAB37, RAB3A, RAB3GAP1, RAB6B, RAB9A, RAD23B, RAD9B, RAET1L, RALGAPA1, RALY, RANBP3, RAPGEF1, RARB, RASSF3, RAVER1, RBM26, RCOR3, RERE, RETN, RFC3, RGS20, RHBDD2, RHEBL1, RHOV, RIC8A, RMDN2, RMND5A, RNASEH2A, RNF103-CHMP3, RNF11, RNF5, RORC, RPA1, RPA2, RPAIN, RPAP3, RPL28, RPL36AL, RPP21, RPP25, RPS19BP1, RRBP1, RTN4, RXFP3, RYBP, SAA2, SAA2-SAA4, SAFB, SAFB2, SAMD12, SAPCD2, SARNP, SARS2, SASH1, SCAPER, SCGB2A1, SCN10A, SCN11A, SCP2, SCYL2, SDF2, SDHB, SEC16A, SEC22C, SEC61A1, SEMA4B, SEMA6D, SEPTIN8, SERAC1, SERPINH1, SERTAD3, SET, SH3BGRL3, SH3GLB1, SH3YL1, SHBG, SHF, SHOX, SIAH1, SIRT2, SLC22A11, SLC2A1, SLC30A4, SLC35A2, SLC35D2, SLC35H1, SLC38A12, SLC38A8, SLC39A11, SLC45A3, SLC52A2, SLCO1A2, SLFN5, SMARCA2, SMIM14, SMYD4, SNCAIP, SNX33, SOCS2, SON, SP3, SPATA12, SPPL3, SPRYD4, SRRM1, SRRM2, SRRT, SRSF11, SS18L2, SSBP1, SSPN, ST3GAL3, STARD9, STAT1, STAT5B, STC2, STK24, STKLD1, STRN3, STXBP4, STYX, SUFU, SULT2B1, SUPT6H, SURF4, SWSAP1, SYNCRIP, TAF1, TAF11, TAOK1, TARS2, TAX1BP1, TBC1D17, TBCE, TBKBP1, TBX22, TBXAS1, TCEA3, TCHP, TEAD4, TET3, TEX101, TFDP3, TFG, TGFA, TGFB2, THAP10, THAP8, THOC1, TIGD1, TIGD6, TINAGL1, TLCD2, TLE2, TMC5, TMEM143, TMEM179, TMEM186, TMEM238, TMEM259, TMEM267, TMEM33, TMEM53, TMTC3, TNFSF4, TRIM25, TRIM39, TRIM44, TRIM7, TRIP12, TRMT9B, TSC22D4, TSGA10, TSGA10IP, TSPAN3, TTC32, TTLL12, TUFT1, TXLNG, TXNRD1, UBE2QL1, UBE2W, UBE3B, UBE4A, UBL7, UBN1, UBR4, UBTD1, UBXN11, UBXN8, UFC1, UMAD1, UNC5A, USP3, USP35, USP37, USP39, USP4, USP49, USP8, VDAC1, VHLL, VPS29, VPS45, VPS9D1, VTI1A, WBP2NL, WDCP, WDR26, WDR41, WDR48, WDR5, WDR62, WDR81, WDTC1, WNT9A, WWC3, XPA, XPO1, XPOT, XRCC2, XYLT2, YWHAE, YWHAG, YWHAH, ZDHHC2, ZDHHC5, ZDHHC6, ZFAND6, ZFTRAF1, ZKSCAN1, ZMIZ2, ZNF101, ZNF213, ZNF250, ZNF251, ZNF276, ZNF28, ZNF398, ZNF567, ZNF584, ZNF618, ZNF638, ZNF641, ZNF724, ZNF738, ZNF771, ZNF823, ZNF846, ZSCAN20
